Paper: PMC7484645
Gene lists read by software from the paper's tables and supplementary files (Rummagene). Names were converted to human gene symbols, whatever the organism studied; row order is not kept.

Column: ijmsv17p2362.nxml--Gene
Caption: Table 2 and **3**  Top 10 negatively correlated genes with RRM2PCMTD1TP53INP1ZNF582ZNF737TMEM150AZNF248LOC144571FAM171A1ZNF626RNF170
Genes (9): FAM171A1, PCMTD1, RNF170, TMEM150A, TP53INP1, ZNF248, ZNF582, ZNF626, ZNF737
